Paper: PMC12181618
Gene lists read by software from the paper's tables and supplementary files (Rummagene). Names were converted to human gene symbols, whatever the organism studied; row order is not kept.

Column: 11357_2024_1460_MOESM2_ESM.xlsx-Sheet1-Gene
Genes (52): HTR2A, DNER, TRIM59, BOC, TSGA10, CCDC102B, LAG3, SLC6A4, ATP13A2, HERC6, ASL, ACACA, TMEM62, CFAP44, LIPT1, MAP3K5, PPM1E, MBP, FHL2, ZYG11A, RAB17, RNF32, SLC50A1, NEFM, SFMBT1, ASIC5, UBASH3B, SCGN, TRPV4, OTUD7A, SLC25A22, APOL1, IFI35, PENK, PI4KB, RASSF5, ELOVL2, EIF1, RARG, NQO1, TRIM45, SLC12A5, KLF14, FJX1, EDARADD, WLS, INHBA, LIX1L, NHSL1, CHMP4C, KLHL35, LDB2

Column: 11357_2024_1460_MOESM7_ESM.xlsx-Sheet1-Gene
Genes (32): SLC67A1, RNF180, RPA3, MSI2, PARD3, RB1, CA5A, ZEB2, LAG3, LPAR6, ATF7IP, CDC42BPB, SHANK2, NT5DC1, PRDM16, SYNGAP1, PAK1, STXBP5, EEF2KMT, CECR2, HIVEP3, SNRNP48, INHBA, KLHL3, NXNL2, SELP, UBE2F, CD248, CHST11, PCDH9, SH3RF2, DGKG
